Paper: PMC4142186
Source: Rummagene, which extracts columns of genes from supplementary tables. Genes are given as human symbols even where the study used another organism, and not in the table's order.

Column: BMRI2014-482396.nxml--Gene_symbol
Caption: The expression of proteases was compared between SiSo and MCF-7 cells by microarray analysis (**Table 2**)  Microarray data on proteasesADAM2ADAM3AADAM5ADAM6ADAM7ADAM8ADAM9ADAM10ADAM11ADAM12ADAM15ADAM17ADAM18ADAM19ADAM20ADAM21ADAM22ADAM23ADAM28ADAM29ADAM30ADAM32ADAM33ADAMTS1ADAMTS2ADAMTS3ADAMTS4ADAMTS5ADAMTS6ADAMTS7ADAMTS8ADAMTS9ADAMTS10ADAMTS12ADAMTS13ADAMTS15ADAMTS16ADAMTS17ADAMTS18ADAMTS19ADAMTS20ADAMDEC1ADAMTSL1ADAMTSL2ADAMTSL3MMP1MMP2MMP3MMP7MMP8MMP9MMP10MMP11MMP12MMP13MMP14MMP15MMP16MMP17MMP19MMP20MMP21MMP23A/BMMP24MMP25MMP26MMP27MMP28MMPL1
Genes (62): MMP1 ADAM20 ADAMTSL3 ADAM8 ADAMTS15 MMP20 ADAMTS6 ADAMTS12 ADAMTS9 ADAM30 MMP17 ADAM19 MMP26 MMP8 ADAM2 MMP2 ADAM22 MMP27 ADAMTS2 MMP3 ADAM10 ADAM11 ADAMTS20 MMP24 ADAM9 MMP13 ADAMTSL2 MMP10 MMP15 ADAM32 MMP21 ADAMTS5 ADAM29 MMP19 ADAM33 ADAMTS8 MMP25 ADAMTS4 ADAMTS1 ADAM7 ADAMTS16 ADAM28 ADAMTS19 MMP7 MMP12 ADAMTS7 MMP9 ADAM23 ADAM17 ADAMTS13 ADAM12 ADAMTS18 ADAM21 MMP28 ADAMTS3 ADAM15 ADAMTS10 MMP14 MMP16 ADAM18 MMP11 ADAMTSL1
